Paper: PMC12238117
Source: Rummagene, which extracts columns of genes from supplementary tables. Genes are given as human symbols even where the study used another organism, and not in the table's order.

Column: 13402_2025_1055_MOESM1_ESM.pdf-1-Gene
Genes (14): HLA-A CDH2 HLA-B HLA-C GAPDH ZEB1 CGN SNAI2 KLK10 VIM TGFB1 CDH1 FN1 KAT7
